Paper: PMC4335181
Gene lists read by software from the paper's tables and supplementary files (Rummagene). Names were converted to human gene symbols, whatever the organism studied; row order is not kept.

Column: fnins-09-00050.nxml--Probeset_ID
Caption: focus on the pro-survival (“cytotrophic”) astrocytic phenotype produced by ROCK inhibition (Lau et al., 20**1**)  Selected genes with expression changes passing the filter of fold change >2.0 and FDR <0.05 in at least one time point for Fasudil-treated compared with untreated astrocytesKIF2ARAB3DDRP2FOXO1SQSTM1MFN1JAK2NFKB1SOCS3HIF1AVEGFAHK2
Genes (12): DRP2, FOXO1, HIF1A, HK2, JAK2, KIF2A, MFN1, NFKB1, RAB3D, SOCS3, SQSTM1, VEGFA
